Paper: PMC13343319
Source: Rummagene, which extracts columns of genes from supplementary tables. Genes are given as human symbols even where the study used another organism, and not in the table's order.

Column: v1.xml-Table_1-Gene_symbol
Genes (8): ATP13A3 BMPR2 CAV1 ENG KCNK3 SMAD9 SOX17 TBX4
